Paper: PMC9400380
Gene lists read by software from the paper's tables and supplementary files (Rummagene). Names were converted to human gene symbols, whatever the organism studied; row order is not kept.

Column: main.pdf-3-Name; main.nxml--Name
Caption: Peptides with the highest potential for NOM protein (Table 4 ) and FNOM protein (**Table 5**)  T cell-predicted epitopes of FNOM protein with high affinity, Probable antigen and non allergenF1F2F3F4F5F6F7F8F9F10F11F12F13F14F15F16F17F18
Genes (11): MAMLD1, F12, F3, F5, F8, F2, F7, F9, F11, ATP5PF, F10
